Gene lists read by software from the paper's tables and supplementary files (Rummagene). Names were converted to human gene symbols, whatever the organism studied; row order is not kept.

Genes (6): BCL2, CDK6, KIF15, CCND1, PIK3CA, GAPDH
Column: 12935_2021_1967_MOESM1_ESM.docx-0-Antibody_Name
Caption: protein assay kit (Thermo Fisher Scientific, Cat. # A53227). Then proteins were separated via **1**  Additional file 1: Table S1. The antibody information for the WB

Paper: PMC8117549
